Paper: PMC6155183
Source: Rummagene, which extracts columns of genes from supplementary tables. Genes are given as human symbols even where the study used another organism, and not in the table's order.

Column: molecules-22-00478.nxml--No_1
Caption: correlation coefficients, of which all values were in the range of 0.943 to 0.999 (**Table 1**)  Information summary and similarity values of tested samplesS14S15S16S17S18S19S20S21S22S23S24S25
Genes (10): RPS25, RPS24, RPS21, RPS23, RPS19, RPS20, RPS18, RPS16, RPS15, RPS17
